Source: Rummagene, which extracts columns of genes from supplementary tables. Genes are given as human symbols even where the study used another organism, and not in the table's order.

Genes (5): IRF7, AIM2, IFI16, IFIT5, IFIT1
Column: NIHMS1576069-supplement-1.docx-1-Gene_Symbol
Caption: fragment length polymorphism (RFLP) method (Cubillos-Angulo et al., 2019). The primer sequences are in **Supplementary Table S1**

Paper: PMC7197195
